Paper: PMC11759625
Gene lists read by software from the paper's tables and supplementary files (Rummagene). Names were converted to human gene symbols, whatever the organism studied; row order is not kept.

Column: KAUP_21_2404375.nxml--Gene
Genes (6): SOD2 SQSTM1 NFE2L2 HMOX1 NQO1 TXNRD1
